Paper: PMC11840148
Source: Rummagene, which extracts columns of genes from supplementary tables. Genes are given as human symbols even where the study used another organism, and not in the table's order.

Column: 41598_2025_Article_90443.nxml-Table_2-Unnamed_11
Genes (6): ADO CD28 GATA3 GPAM IL4R LPP
